Gene lists read by software from the paper's tables and supplementary files (Rummagene). Names were converted to human gene symbols, whatever the organism studied; row order is not kept.

Genes (19): FBXL20, VHL, FBXO11, SPOP, LRR1, FBXL12, CRBN, FBXW5, KEAP1, FBXL7, FBXW8, FBXL5, DCAF7, DCAF11, DDB2, FBXW7, FBXL2, CISH, FBXL4
Column: fmolb-05-00019.nxml--Receptors
Caption: substrates, mediated by specific interactions with various substrate receptors. As an example, the SCF (CRL**1**)  Non-exhaustive list of CRLs substratesβ-TrCP1β-TrCP1/2β-TrCPFBXW7FBXL1/SKP2FBX4/FBXL1/SKP2FBXL2FBXL20FBXL4FBXL5FBXL7FBXL12FBXO1/Cyclin FFBXO11β-TrCP/FBW1AVHLLRR1FEM1–KEAP1SPOPDCAF2/CDT2DDB2DCAF11CRBNDCAF1/VprBPFBXW5DCAF7?WDR23/DCAF11SOCSFBXW8

Paper: PMC5859106
